Paper: PMC7873865
Source: Rummagene, which extracts columns of genes from supplementary tables. Genes are given as human symbols even where the study used another organism, and not in the table's order.

Column: fimmu-11-620196.nxml--A_Number_of_Cells; fimmu-11-620196.nxml--A_Number_of_cells
Caption: The number of blood T cells in colon cancer and rectal cancer were counted (**Table 3A**)  Differences for blood T cells numbers and DEGs between colon cancer and rectal cancerClustersC1C2C3C4C6C7
Genes (6): C2, C3, C4A, C5, C6, C7

Column: fimmu-11-620196.nxml--Unnamed_3
Caption: The number of blood T cells in colon cancer and rectal cancer were counted (**Table 3A**)  Differences for blood T cells numbers and DEGs between colon cancer and rectal cancerClustersC1C2C3C4C6C7
Genes (5): C2, C3, C4A, C6, C7
